Gene lists read by software from the paper's tables and supplementary files (Rummagene). Names were converted to human gene symbols, whatever the organism studied; row order is not kept.

Genes (5): AQP1 FANCC LRPAP1 PVR SGSM3
Column: animals-11-01977.nxml--Variables
Caption: variables of PAWR, hemodynamic parameters and echocardiographic right heart functional parameters are shown in **Table 3**  Effect of PAWR indices on hemodynamic and echocardiographic variablesR2PVRmPAPCORAPLAPMAPFACTAPSE

Paper: PMC8300366
